Gene lists read by software from the paper's tables and supplementary files (Rummagene). Names were converted to human gene symbols, whatever the organism studied; row order is not kept.

Genes (29): FECH, CFTR, BRCA1, UMOD, KCNQ1, TCOF1, NIPBL, ATM, NSMF, RET, CACNA1C, RP1L1, KCND3, NLRP3, TMEM67, SCN2A, UBE3A, ABCA4, CBL, PURA, RYR1, AQP4, BRCA2, MFN2, JAK2, PIEZO1, SOX8, FLVCR2, F5
Column: 41431_2021_903_MOESM2_ESM.xlsx-Ark1-Gene_CNV
Caption: examples of classification of different types of variants can be found in Suppl. Table **S1**  Suppl Table S1

Genes (10): CACNA1C, FECH, JAK2, C3, BRCA2, CFTR, BICD2, UMOD, F5, FLVCR2
Column: 41431_2021_Article_903.nxml--Gene_CNV
Caption: different groups of variants using the ACMG and ABC systems are found in Table **5**  Comparison of ACMG and ABC classification in dominant (cases 1–6), recessive (cases 7–11), and SNP-array (cases 12–16) settingsF5JAK2UMODBICD2BRCA2CACNA1CFECHC3LRG_27t1:c.2203C > T p.(Arg735Trp) from mother Not in gnomAD v.2.1.1LRG_27t1:c.3346G > A p.(Gly1116Arg) from mother MAF 0.002 in gnomAD v.2.1.1FLVCR2CFTRDup GRIA3Del 15q13.3Dup 15q13.3Genome

Paper: PMC8821602
